Source: Rummagene, which extracts columns of genes from supplementary tables. Genes are given as human symbols even where the study used another organism, and not in the table's order.

Genes (15): AKT1, BCL6, FOXP3, HMGB1, IL1B, IRAK1, MALT1, MYD88, NFKB1, PLCG2, SOCS1, TLR2, TLR3, TLR4, TRAF6
Column: v1.xml-Table_2-Gene

Genes (15): COL1A1, COL1A2, HIF1A, ITGB1, MMP2, MMP9, SERPINE1, SMAD7, SOX9, TGFB1, TGFBR2, THBS1, VEGFA, WNT5A, YAP1
Column: v1.xml-Table_3-Gene

Paper: PMC13788924
